Source: Rummagene, which extracts columns of genes from supplementary tables. Genes are given as human symbols even where the study used another organism, and not in the table's order.

Genes (5): F5, F3, ATP5PF, F2, F7
Column: sensors-23-06038.pdf-5-Unnamed_0

Paper: PMC10346850
